Paper: PMC9886283 (part 131 of 238)
Gene lists read by software from the paper's tables and supplementary files (Rummagene). Names were converted to human gene symbols, whatever the organism studied; row order is not kept.

Column: Table1.XLSX-target_module_dn_symbol-Unnamed_87
Caption: Click here for additional data file
Genes (2425): A2M AACS AAK1 AARS1 AASDHPPT ABCA7 ABCB1 ABCC3 ABCC5 ABCC6 ABCD1 ABCF3 ABHD17A ABHD2 ABHD4 ABHD5 ABITRAM ABL1 ACACA ACAN ACAT1 ACKR3 ACLY ACOT9 ACP3 ACSS3 ACTB ACTG2 ACTN4 ACTR10 ACTR3B ADAM30 ADAMTS3 ADAMTS6 ADAMTSL2 ADCY2 ADCY3 ADCY8 ADCY9 ADD1 ADGRF5 ADGRL4 ADH1A ADH1C ADH5 ADI1 ADM2 ADO ADTRP AEBP1 AFAP1 AFDN AFG3L2 AGER AGPAT5 AHI1 AHSA1 AIMP2 AJAP1 AK1 AKAP1 AKAP12 AKAP7 AKIRIN1 AKR1B1 AKR7A2 AKT1 ALAS1 ALDH1B1 ALDH3B1 ALDH7A1 ALDH9A1 ALDOA ALG3 ALG5 ALG6 ALOX12 ALPL AMBRA1 AMD1 AMDHD2 AMIGO2 AMOT AMT ANAPC13 ANAPC15 ANGPT2 ANGPTL7 ANKRD17 ANKRD26 ANO2 ANP32B ANP32E ANTXR1 ANXA11 ANXA4 ANXA5 ANXA6 ANXA7 AOC2 AOX1 AP2S1 AP3D1 AP4E1 AP5Z1 APBB1 APBB3 APH1A APH1B APOO APPL2 ARB2A ARC ARF1 ARF5 ARFGEF2 ARFIP2 ARG2 ARHGAP1 ARHGAP15 ARHGAP26 ARHGAP35 ARHGEF10 ARHGEF11 ARHGEF15 ARHGEF16 ARHGEF7 ARID3B ARID4A ARK2N ARL2 ARL6IP1 ARMC8 ARMCX4 ARMCX6 ARNT2 ARPC1A ARPC1B ARPC4 ARPC5 ARPP19 ARSD ART3 ASF1A ASF1B ASIC1 ASIC2 ASNSD1 ASPH ASPM ASPSCR1 ASS1 ASXL2 ATAD2 ATF1 ATF5 ATF6 ATG2A ATG2B ATG5 ATMIN ATN1 ATOSB ATOX1 ATP13A2 ATP2B2 ATP5F1D ATP5IF1 ATP5MC1 ATP5MC2 ATP5MF ATP5MJ ATP5PD ATP5PO ATP6AP1 ATP6V0B ATP6V0E1 ATP6V1C1 ATP6V1E1 ATPAF2 ATRNL1 ATXN10 ATXN7L3B AURKA AURKAIP1 AURKB AXL B2M B3GALT4 B3GAT3 B4GALNT1 B4GALT4 B4GALT6 B9D1 B9D2 BAD BAG1 BAG3 BAG5 BAG6 BANF1 BANP BARD1 BAX BBS10 BCAN BCAT1 BCCIP BCKDK BCL2L11 BCL6 BCL7B BEAN1 BECN1 BET1L BFSP1 BGN BICDL1 BIK BIN1 BIRC5 BLK BLTP2 BLVRA BLZF1 BMAL1 BMERB1 BMI1 BMP2 BMP5 BMS1 BNIP3L BPNT2 BRCA1 BRD4 BRD7 BRD8 BRF2 BRINP3 BRIX1 BRPF1 BRSK2 BTD BUB3 BUD31 C11orf68 C19orf53 C1QB C1R C1orf116 C21orf91 C2CD5 C2orf72 C3orf18 C5AR1 C5orf15 CA11 CA12 CA4 CACFD1 CALCOCO1 CALCRL CALML5 CALR CALU CALY CAMK2B CAMK4 CAMKV CAMSAP2 CAMTA2 CAND1 CANT1 CAPN1 CAPN6 CAPNS1 CAPZA2 CAPZB CARF CARHSP1 CASC3 CASP5 CAT CAVIN1 CBFB CBX5 CCDC177 CCDC186 CCDC28A CCDC85B CCDC86 CCDC9 CCIN CCL11 CCL22 CCN1 CCN5 CCNA2 CCNB1IP1 CCNB2 CCNC CCND1 CCNF CCNG1 CCNI CCNL1 CCP110 CCR1 CCRL2 CCT2 CCT3 CCT4 CCT5 CCT6A CCT7 CCT8 CD151 CD163 CD19 CD1A CD1D CD247 CD28 CD2BP2 CD300A CD320 CD44 CD48 CD84 CDADC1 CDC123 CDC20 CDC25B CDC42EP2 CDC42EP4 CDCA3 CDCP1 CDH1 CDH15 CDH2 CDH5 CDH8 CDIP1 CDK1 CDK12 CDK14 CDK2AP1 CDK4 CDK5R1 CDK5RAP1 CDK6 CDK7 CDKN1A CDKN2B CDKN3 CDR2 CDV3 CEMIP2 CEND1 CENPA CENPB CENPC CENPF CEP112 CEP164 CEP76 CEP85 CERK CERS4 CFAP20 CFAP44 CFAP74 CGGBP1 CHAF1B CHCHD7 CHERP CHI3L1 CHI3L2 CHIC2 CHKB CHM CHMP1B CHMP3 CHMP4A CHMP7 CHP2 CHPF2 CHPT1 CHST10 CHST8 CHUK CIAO2B CIDEA CIRBP CIZ1 CKAP2 CKAP4 CKS1B CKS2 CLASP2 CLASRP CLCN2 CLCN6 CLDN3 CLDN4 CLEC4A CLEC7A CLIC1 CLIC4 CLIP3 CLN8 CLPTM1 CLSTN1 CLTB CLTC CMA1 CMC2 CNIH1 CNKSR1 CNN2 CNNM2 CNNM4 CNOT1 CNOT2 CNOT7 CNP CNPPD1 CNTN1 COA3 COASY COG2 COG4 COL15A1 COL17A1 COL6A3 COLEC12 COMMD4 COMMD8 COMMD9 COPB2 COPS7A COPS7B COQ2 CORIN CORO1B CORO1C COTL1 COX10 COX11 COX6B1 COX8A CPA3 CPE CPEB1 CPNE3 CPSF6 CRABP2 CRAT CRB1 CREB3L2 CRELD2 CRISP3 CRISPLD2 CRK CRKL CRTAP CRY2 CRYM CRYZ CRYZL1 CSDC2 CSE1L CSNK1A1 CSRNP2 CSRP1 CSTF2T CTAGE9 CTBP1 CTDP1 CTDSP1 CTH CTIF CTNNAL1 CTNND1 CTPS1 CTR9 CTTN CUBN CUL2 CUL9 CX3CL1 CXCL8 CXXC4 CYC1 CYCS CYLD CYP11A1 CYP27B1 CYP3A5 CYP46A1 CYP51A1 CYTH2 CYTH4 DAAM2 DAG1 DAGLA DAZAP1 DBF4B DBR1 DCAF10 DCAF17 DCAF4 DCBLD2 DCLRE1A DCP1A DCP2 DCTD DCTN1 DCTN3 DCUN1D2 DDIT4 DDT DDX11 DDX18 DDX23 DDX24 DDX39A DDX46 DDX47 DDX49 DECR2 DEDD DERL2 DESI1 DGAT1 DGCR8 DGKD DGKQ DHCR24 DHCR7 DHFR DHODH DHPS DHRS7B DHX34 DHX57 DHX58 DHX9 DIMT1 DIP2A DKC1 DKK2 DLC1 DLD DLG4 DLGAP5 DLX5 DMAC2L DMPK DNAAF2 DNAH6 DNAJA1 DNAJA3 DNAJC10 DNAJC15 DNAJC17 DNAJC22 DNM1 DNM1L DNM3 DNMT1 DNMT3A DNMT3B DNPEP DOCK5 DOCK6 DOK2 DOK3 DPH2 DPP4 DPYSL3 DRAP1 DSC2 DSG1 DTX2 DTYMK DUSP4 DUSP6 DUSP7 DUT DYNC2H1 DYNLL1 DYNLRB1 E2F1 E2F4 E2F8 E4F1 EBAG9 EBI3 EBNA1BP2 EBP ECHDC1 ECHS1 ECI2 ECPAS EDEM1 EDF1 EDIL3 EED EEF1A1 EEF1A2 EEF1B2 EEF1D EFNB1 EGFL6 EI24 EIF1 EIF2S1 EIF2S2 EIF3B EIF3I EIF3J EIF4A1 EIF4A3 EIF4B EIF4EBP1 EIF4G3 EIF4H EIF5 ELAC2 ELAVL1 ELK1 ELK3 ELMO2 ELOA ELOVL1 ELP5 ELSPBP1 EMC2 EML2 EMP1 EMP3 ENDOD1 ENO1 ENOPH1 ENTREP2 EOLA2 EPAS1 EPB41L1 EPB41L5 EPHA3 EPHA4 EPHA5 EPHB1 EPN2 EPN3 EPOR EPRS1 EPS15L1 EPS8L1 EPS8L2 ERAL1 ERAP1 ERBB2 ERBB4 ERCC5 ERCC6L ERG28 ERGIC2 ERGIC3 ERI3 ERLIN2 ERO1A ESD ESR1 ESRP1 ESRRA ETFB ETNK1 ETV7 EWSR1 EXOC3 EXOSC2 EXOSC7 EXOSC9 EXTL3 EYA3 EZH2 F2R FABP7 FADD FADS1 FAH FAM110B FAM114A1 FAM120A FAM149B1 FAM162A FAM168B FAM216A FAM50A FANCG FASTKD4 FAT2 FAU FBN2 FBXO2 FBXO21 FBXO28 FBXO41 FBXO42 FCGR2B FCHSD2 FCN3 FDPS FDXR FECH FEN1 FERRY3 FEZF2 FFAR3 FHL5 FIBP FICD FIS1 FKBP11 FKBP1B FKBP2 FKBP4 FKBP9 FKTN FLNA FLNB FLOT2 FLRT1 FMO1 FN1 FNBP1 FNBP1L FNBP4 FOXC2 FOXD2 FOXE1 FOXJ3 FOXM1 FOXP3 FPR3 FRAT1 FRMPD1 FRMPD4 FRY FXR2 FXYD6 FZD1 FZD10 FZD4 FZD9 FZR1 G0S2 G3BP1 G6PC3 GAA GABPB1 GABRA4 GABRB3 GABRG2 GABRG3 GADD45A GADD45GIP1 GAGE1 GAL3ST4 GALE GALK1 GALNT7 GAS2L1 GASK1B GATAD2A GBP2 GCK GCKR GDAP1 GDAP2 GDF15 GDI2 GET1 GET3 GFOD1 GFRA2 GFUS GGCT GGNBP2 GGT5 GID4 GID8 GIMAP5 GINS3 GIPC1 GIPC2 GJA1 GJC2 GLOD4 GLRX GLRX3 GLUD1 GLYR1 GMDS GNA11 GNAI2 GNAO1 GNAS GNAZ GNG12 GNG3 GNPDA1 GNRH1 GOLT1B GOSR2 GOT2 GPATCH2L GPC4 GPD1L GPI GPLD1 GPN3 GPNMB GPR143 GPR157 GPR161 GPR176 GPR37L1 GPR4 GPRIN2 GRAMD1B GRB7 GRIK4 GRK3 GRK5 GRSF1 GRWD1 GSN GSS GSTP1 GTF2A2 GTF2E1 GTF2H5 GTF3C1 GTPBP2 GTPBP4 GTPBP8 GTSE1 GUSB GYG1 GYPC H1-10 H2AC6 H2BC12 H2BC21 HADH HADHA HAPLN2 HARS1 HAT1 HAUS4 HBS1L HCFC1 HCFC2 HCN2 HDAC2 HDDC2 HDGF HEATR1 HEATR3 HEATR6 HECTD3 HEPH HEXB HGD HIBCH HIF1A HIF3A HIPK1 HJURP HK1 HLA-C HLTF HMG20B HMGB2 HMGCL HMGCS1 HMGN4 HMGXB3 HNMT HNRNPA2B1 HNRNPC HNRNPF HNRNPH1 HNRNPUL1 HOXA2 HOXA7 HOXC6 HOXD3 HPD HPGDS HPRT1 HPSE HRAS HRH3 HSD17B11 HSDL2 HSPA1L HSPA4 HSPA4L HSPA8 HSPD1 HTR2B HTT HYAL1 IARS2 IBTK ICAM4 ICAM5 ICMT IDH1 IDI1 IER3 IFFO1 IFITM3 IFNAR1 IFRD2 IFT52 IFT57 IFT70A IFT74 IGF1 IGF2BP2 IGF2R IGFBP2 IGFBP4 IGFBP5 IKBKB IKZF3 IL10 IL10RA IL13RA1 IL16 IL17RB IL18R1 IL1B IL1R1 IL23A IL33R IL36R IL6ST ILF2 ILK ILKAP IMP3 IMP4 IMPA2 IMPDH2 INHBA INKA2 INPP1 INPP5B INPP5E INPP5J INPP5K INTS3 IP6K2 IPO7 IQCE IQSEC1 IQSEC2 IRS2 ISG15 ISOC1 IST1 ISYNA1 ITGA1 ITGA6 ITGAE ITGAM ITGB1BP1 ITGB1BP2 ITGB3BP ITGB7 ITIH2 ITM2B ITM2C ITPK1 IVL JADE1 JAK3 JMJD6 JOSD1 JUND KANSL1L KATNB1 KCNC1 KCNH2 KCNH6 KCNIP2 KCNJ6 KCNMA1 KCNMB2 KCNMB4 KCNN1 KCNN3 KCTD14 KCTD20 KDELR2 KDELR3 KDM1A KDM4B KDR KEAP1 KHDC4 KHDRBS3 KIF14 KIF15 KIF17 KIF18B KIF20A KIF20B KIF21B KIF2A KIF2C KIF4A KIF5B KIFAP3 KL KLC1 KLF3 KLF8 KLHDC10 KLHL12 KLHL2 KLHL36 KLHL7 KLRB1 KLRF1 KMT2A KRT10 KRT16 KRT18 KRT32 KRT37 KRT6A KRT6B KRT7 L2HGDH LAGE3 LAMB1 LAMC3 LANCL1 LANCL2 LAPTM5 LARP1 LARP4 LASP1 LATS1 LBR LCN2 LCP1 LDAH LDB1 LDHB LFNG LGALS1 LGALS4 LHX6 LIG1 LILRA4 LILRB1 LILRB4 LILRB5 LIMS1 LIN37 LIN7B LIPA LLGL1 LMBR1L LMF2 LONP1 LOXL2 LPAR6 LPGAT1 LPIN2 LRIF1 LRP10 LRRC1 LRRC20 LRRFIP1 LRRFIP2 LRRK1 LRRTM4 LSM2 LSM3 LSM4 LSM5 LSM6 LSM8 LSS LY6G6C LY6H LY96 LYPLA1 LYRM1 LYVE1 M6PR MACF1 MAGED1 MAGED2 MAGOHB MALL MAML1 MAN1A1 MAN1A2 MAN2B1 MAOA MAP2K2 MAP2K3 MAP2K6 MAP3K4 MAP3K6 MAP3K7CL MAP4 MAP4K3 MAP9 MAPK10 MAPK8 MAPK8IP2 MAPK8IP3 MAPK9 MAPRE3 MARCKS MARCKSL1 MARCO MARF1 MATCAP2 MAU2 MAZ MBD4 MBNL1 MBTD1 MC4R MCC MCM10 MCM2 MCM6 MCOLN3 MCTP1 MDH2 ME1 ME2 MEA1 MECP2 MED1 MED14 MED17 MED24 MED25 MED4 MED9 MEGF8 MEIS1 MEPCE MEST METAP1 METRN MEX3C MFN2 MFNG MGLL MGP MGST2 MGST3 MIA2 MID1 MID2 MIER2 MIF MKI67 MKNK2 MKRN2 MLEC MMD MMP2 MMP24 MMP27 MMRN2 MNAT1 MNT MOCS3 MORC3 MOSPD3 MPHOSPH10 MPHOSPH6 MPPED2 MPZL1 MPZL2 MR1 MRFAP1L1 MRM2 MRM3 MROH7 MRPL11 MRPL12 MRPL16 MRPL19 MRPL20 MRPL23 MRPL24 MRPL3 MRPL42 MRPL46 MRPL48 MRPS11 MRPS16 MRPS18A MRPS2 MRPS22 MRPS27 MRPS28 MRPS30 MRPS33 MRPS35 MRPS7 MRTFA MSN MSR1 MSRB2 MT3 MTA1 MTCH2 MTG1 MTHFD1 MTHFD2 MTIF2 MTMR11 MTMR2 MTMR9 MTO1 MTOR MTSS2 MTUS2 MUC5B MUS81 MUTYH MVP MYBL1 MYBPC3 MYC MYCBP MYCT1 MYDGF MYF5 MYH14 MYL12B MYL6 MYO10 MYO1B MYO1F MYO5A MYOM1 MYOZ1 MZF1 MZT2A N4BP1 N4BP2L2 N4BP3 NAA15 NAA16 NAA50 NABP1 NALF2 NANS NAP1L1 NARS2 NASP NAT10 NAV2 NAV3 NCAM1 NCAPD3 NCAPG2 NCAPH NCF2 NCS1 NDC1 NDC80 NDE1 NDEL1 NDOR1 NDRG1 NDUFA3 NDUFA9 NDUFB11 NDUFB3 NDUFB5 NDUFB7 NDUFS4 NDUFS8 NDUFV1 NDUFV2 NECAB3 NECTIN2 NECTIN3 NEK1 NEK2 NELFB NEMP1 NENF NET1 NEUROD2 NF1 NF2 NFE2 NFE2L2 NFKBIA NFKBIE NFKBIL1 NFS1 NFX1 NFYB NHERF2 NHLH2 NIN NIP7 NIPAL2 NIPSNAP1 NISCH NIT1 NIT2 NKX2-2 NMB NME3 NME4 NMI NNT NOP56 NOSIP NPAS2 NPEPL1 NPEPPS NPIPA1 NPIPB3 NPM1 NQO2 NR2C2 NR2F2 NR2F6 NR4A3 NRBF2 NRDC NRDE2 NRIP1 NRN1 NRP2 NSA2 NSD2 NSD3 NSF NSL1 NSUN5 NT5DC2 NTHL1 NTSR2 NUCB1 NUCB2 NUDCD3 NUDT18 NUP188 NUP205 NUP214 NUP54 NUP62 NUP85 NUP88 NUSAP1 NVL NXF3 NXN NXPH3 NXT1 OBSL1 ODF2 OLFML1 OMD OPA1 OPLAH OR10H3 OR12D3 ORC1 ORC2 ORC6 ORMDL2 OSBPL10 OSBPL8 OSBPL9 OSGEP OSGEPL1 OSMR OXA1L OXLD1 P2RX1 P2RY2 P4HA2 PABPC4 PACRG PACS1 PADI2 PAFAH1B1 PAICS PAK4 PAK5 PALMD PANK4 PAPOLG PAPSS1 PAPSS2 PAQR4 PAQR6 PARD6A PARN PARP1 PARP12 PARP16 PARP2 PARP3 PARP4 PARP6 PATJ PBK PBLD PCBD1 PCBP2 PCCB PCDH12 PCDH8 PCDHGC3 PCIF1 PCLAF PCLO PCM1 PCMT1 PCNA PCNP PCSK1N PCSK5 PCYOX1 PCYOX1L PDCD1LG2 PDCD2 PDCD5 PDCD6IP PDE6B PDE7B PDHX PDIA6 PDK1 PDLIM2 PDLIM7 PDPR PDXK PDZRN3 PEBP1 PEG10 PELI2 PES1 PEX1 PEX11B PEX13 PEX14 PFAS PFKL PFKP PFN1 PGBD5 PGD PGP PGRMC1 PGS1 PHACTR4 PHC1 PHF10 PHF11 PHGDH PHKG1 PHYH PHYHIP PI4K2A PI4KA PIAS1 PIAS2 PIAS3 PIBF1 PIGF PIGR PIK3C2B PIK3R4 PIK3R5 PILRA PIN1 PIP4K2B PIP5K1A PITPNM1 PITRM1 PKMYT1 PKN1 PLA2G15 PLA2G4A PLA2G7 PLA2R1 PLAAT3 PLAGL2 PLAT PLCG1 PLCH2 PLCXD1 PLEC PLEK2 PLEKHA2 PLEKHB1 PLEKHM2 PLEKHO2 PLIN2 PLK2 PLOD3 PLPP3 PLPPR4 PLS3 PLXNB3 PMM2 PMP22 PMPCA PMPCB PNISR PNKP PNMA1 PNN PNP PNPLA4 PNPO POLA1 POLA2 POLD2 POLDIP2 POLE2 POLQ POLR2C POLR2D POLR2E POLR2H POLR2I POLR2L POLR3D POMGNT1 POMP POP4 POP5 POP7 PORCN POT1 PPA2 PPARA PPARD PPAT PPFIA2 PPIA PPID PPIE PPIH PPM1F PPP1CA PPP1CC PPP1R12A PPP1R15A PPP1R16B PPP1R1A PPP1R3C PPP1R8 PPP2R2A PPP2R5A PPP2R5E PPP3R1 PPP6R1 PPT2 PPWD1 PRC1 PRDM2 PRDX1 PRDX2 PRDX4 PREP PRIM1 PRKACA PRKAG1 PRKCA PRKCD PRKCSH PRKG1 PRKX PRMT1 PRMT2 PRMT5 PRMT7 PRODH PROX1 PRPF19 PRPF40A PRPS1 PRPS2 PRR15L PRRG2 PRSS12 PRSS53 PRUNE1 PRUNE2 PRX PSIP1 PSKH1 PSMA1 PSMA4 PSMA6 PSMB3 PSMB4 PSMB5 PSMB6 PSMB8 PSMC4 PSMC6 PSMD2 PSMD3 PSMD8 PSMD9 PSME2 PSME3IP1 PSME4 PSMG1 PTAFR PTBP1 PTCH2 PTDSS1 PTGES PTK2 PTK2B PTN PTOV1 PTP4A2 PTPA PTPN1 PTPN11 PTPN12 PTPN2 PTPN4 PTPRE PTPRF PTPRK PTPRM PTPRN2 PTTG1 PUDP PUF60 PUM1 PUS1 PVALB PVR PXMP2 PYCR1 PYGM PYROXD1 QPRT RAB11A RAB11FIP2 RAB11FIP5 RAB13 RAB1A RAB1B RAB33A RAB33B RAB36 RAB3D RAB3GAP1 RAB4A RAB4B RAB5IF RAB6A RAB7A RAB8A RABAC1 RABL3 RAC1 RACGAP1 RAD23A RAD54B RAD54L RAD9A RADX RAI14 RALA RALBP1 RALY RAMP2 RAMP3 RANBP10 RASA2 RASA3 RASGRP3 RASL10A RBL1 RBM14 RBM25 RBM41 RBM42 RBM4B RBM5 RBM8A RBMX RBPMS RCAN1 RCN1 RCOR1 RDH14 RDX REEP5 RELA RER1 RETREG3 RFC1 RFC2 RFC3 RFC5 RFK RFTN1 RFX2 RGCC RGS11 RHBDL1 RHCE RHEB RHOBTB2 RHOBTB3 RHOF RHOH RIC3 RIF1 RIMS1 RIMS2 RIMS3 RIOK2 RIOK3 RIOX2 RIPK1 RIPK2 RLIG1 RLN2 RMDN1 RMI1 RND3 RNF114 RNF121 RNF128 RNF141 RNF167 RNF24 RNF34 RNF5 RNH1 RNMT RNPEP RNPEPL1 ROR2 RPA1 RPAP2 RPIA RPL11 RPL12 RPL13A RPL15 RPL17 RPL22 RPL23A RPL26L1 RPL27A RPL28 RPL3 RPL30 RPL31 RPL32 RPL34 RPL35 RPL35A RPL37 RPL37A RPL41 RPL7A RPL8 RPLP0 RPLP1 RPN1 RPP30 RPP40 RPRD2 RPRM RPS12 RPS15A RPS19 RPS20 RPS24 RPS27 RPS27L RPS29 RPS4Y1 RPS6KA6 RPSA RRAGB RRAGD RRM2 RRP1 RRP15 RRP1B RRP7A RRP9 RSAD1 RSBN1 RSF1 RSL1D1 RTCB RTF2 RTL8A RTN2 RTRAF RUFY1 RUNDC3A RUVBL1 RUVBL2 RWDD1 RWDD2B S100A10 S100A11 S100A13 S100A14 S100A4 S100A6 SACM1L SAE1 SAMD14 SAMD4B SAMM50 SARAF SAYSD1 SCAMP3 SCAMP5 SCAND1 SCARB2 SCARF1 SCMH1 SCN3A SCN4A SCN8A SCNM1 SCP2 SCRN1 SCRN3 SCUBE2 SDC1 SDC3 SDF2 SDHB SEC11A SEC14L5 SEC22A SEC23A SEC23IP SEC31A SEC61G SECISBP2 SEH1L SEL1L SELENBP1 SELENOT SELENOW SEMA3A SEPHS2 SERF2 SERINC3 SERPINB6 SERPINE2 SERPINI1 SERTAD2 SET SETD5 SETDB1 SETX SF1 SF3A2 SF3B2 SF3B3 SFRP1 SFRP4 SFRP5 SFT2D2 SFXN3 SGCB SGK2 SGPL1 SGSM2 SH3BGR SH3BGRL3 SH3BP1 SH3GL1 SH3PXD2A SHB SHOC2 SIDT1 SIGIRR SIGLEC7 SIGLEC8 SIGLEC9 SIPA1L1 SIRT2 SIRT4 SKIC8 SKP1 SLA SLC16A3 SLC16A7 SLC19A2 SLC1A1 SLC25A11 SLC25A12 SLC25A32 SLC25A36 SLC25A38 SLC25A4 SLC25A46 SLC25A6 SLC26A4 SLC27A3 SLC28A3 SLC2A10 SLC2A11 SLC2A6 SLC2A9 SLC30A9 SLC33A1 SLC35A1 SLC35B1 SLC35F2 SLC4A4 SLC4A7 SLC6A13 SLC6A8 SLC7A4 SLC7A5 SLCO3A1 SLF2 SLIRP SLK SMAGP SMARCA2 SMARCC1 SMARCD1 SMARCD2 SMC3 SMC4 SMC5 SMG5 SMOX SMS SMTN SMUG1 SMYD5 SNAPC2 SNF8 SNPH SNRNP200 SNRPB SNRPD1 SNRPD2 SNRPE SNRPG SNUPN SNW1 SNX13 SNX16 SNX17 SNX5 SNX7 SOAT1 SOCS2 SORBS2 SORD SORT1 SOX12 SOX13 SOX2 SOX3 SP100 SP4 SPAG5 SPATA2 SPC25 SPCS1 SPCS3 SPDL1 SPHK2 SPON2 SPR SPRED2 SPTAN1 SPTLC2 SPTSSA SRGAP2 SRP54 SRP72 SRPRB SRRM1 SRSF1 SRSF11 SRSF3 SRSF4 SRSF7 SS18L1 SS18L2 SSB SSBP1 SSBP2 SSNA1 SSR1 SSR2 ST7 STAMBP STARD5 STAT2 STEAP1B STK11 STK25 STK4 STMN1 STMN3 STOML2 STON1 STRN4 STUB1 STX4 STYK1 STYXL1 SUB1 SUCLG2 SUCO SULT4A1 SUN1 SUPT6H SUPT7L SUPV3L1 SUV39H2 SUZ12 SV2A SYNDIG1 SYNGR2 SYNM SYP SYPL1 SYT13 SYT17 SYT5 TAC1 TACC3 TAF10 TAF12 TAF7 TAF9B TAGLN TALDO1 TANC2 TANK TAP2 TARBP1 TARS1 TASP1 TBC1D5 TBC1D9 TBCA TBCE TBL1XR1 TBP TBPL1 TBX6 TCEA2 TCF7L1 TCN1 TDP1 TDRKH TECR TEF TEFM TENT4A TENT5A TES TESK1 TET3 TEX10 TFB2M TFDP1 TFDP2 TFE3 TFEB TFF3 TFIP11 TGIF2 THAP11 THBS3 THEM6 THEMIS2 THOC5 THTPA TIMELESS TIMM13 TIMM17A TIMM17B TIMM23 TIMM9 TIMP1 TIMP3 TIPIN TJP2 TJP3 TKT TLE1 TLL2 TLR1 TLR3 TLR6 TM6SF1 TM9SF2 TM9SF4 TMBIM4 TMBIM6 TMC5 TMC6 TMCC1 TMCO1 TMED10 TMEM106C TMEM109 TMEM121 TMEM144 TMEM161A TMEM176B TMEM187 TMEM231 TMEM258 TMEM33 TMEM39A TMEM39B TMEM40 TMEM43 TMEM53 TMEM59L TMEM70 TMEM97 TMLHE TMOD2 TMPO TMPRSS3 TMX1 TMX2 TMX4 TNFRSF10B TNFRSF1A TNFRSF21 TNFSF12 TNIP1 TNK2 TNNT2 TOB2 TOLLIP TOMM34 TOMM40 TOP1 TOP2A TOP2B TOR1AIP1 TP53 TP53I11 TP73 TPD52L2 TPI1 TPM1 TPM4 TPO TPR TPST2 TRA2B TRAF3IP3 TRAM2 TRANK1 TRAP1 TRAPPC10 TRAPPC3 TRIAP1 TRIB3 TRIM13 TRIM15 TRIM2 TRIM28 TRIM33 TRIM36 TRIM37 TRIM45 TRIP13 TRMT112 TRMT1L TRPC4 TRPC6 TRPM1 TSC22D4 TSEN34 TSGA10 TSHZ2 TSKU TSNAX TSNAXIP1 TSPAN13 TSPAN15 TSPAN31 TSPAN4 TSPAN6 TSPAN7 TSPYL4 TSR1 TTC13 TTC17 TTLL1 TTLL5 TUBB TUBB4B TUBB6 TUBD1 TUBG1 TUFM TULP3 TWF2 TWIST1 TXLNA TXN TXNRD1 TYMS U2AF2 UAP1 UBA52 UBE2C UBE2D1 UBE2E1 UBE2G1 UBE2S UBE2Z UBE3A UBE3C UBL5 UBR2 UBR7 UBXN7 UCHL5 UCK2 UCP2 UFC1 UGCG UIMC1 UNC119 UNC13A UNC5B UNC5C UNC93A UPK1A UQCR10 UQCRC1 UQCRC2 URI1 UROD USE1 USP10 USP11 USP22 USP46 USP48 USP49 UST UTP11 UTP18 UTP25 UTP3 UTP6 UXT VAMP1 VAPA VAPB VAT1 VAV2 VBP1 VCL VCPIP1 VDAC1 VDAC3 VEGFA VEGFC VEZF1 VGLL4 VHL VIM VIPR1 VKORC1 VOPP1 VPS37C VPS52 VPS54 VSNL1 VTI1B WAC WAPL WASHC4 WBP11 WBP1L WDCP WDR1 WDR18 WDR77 WEE1 WHR1 WSB2 WTAP WWP1 WWTR1 XAB2 XBP1 XPA XPO1 XPOT XRCC1 XYLT2 YIF1A YIPF4 YIPF6 YJU2B YKT6 YLPM1 YOD1 YPEL1 YRDC YTHDF2 YWHAQ YY1 ZBTB11 ZBTB33 ZBTB39 ZC2HC1C ZC3H3 ZC3H7A ZCCHC8 ZDHHC6 ZDHHC7 ZER1 ZFP2 ZFP36L1 ZFP69B ZFR2 ZKSCAN3 ZKSCAN4 ZKSCAN5 ZKSCAN8 ZMIZ1 ZMPSTE24 ZMYND10 ZNF10 ZNF112 ZNF117 ZNF132 ZNF135 ZNF14 ZNF140 ZNF143 ZNF146 ZNF154 ZNF180 ZNF195 ZNF200 ZNF212 ZNF215 ZNF224 ZNF235 ZNF302 ZNF304 ZNF334 ZNF335 ZNF350 ZNF354A ZNF365 ZNF391 ZNF394 ZNF415 ZNF428 ZNF446 ZNF473 ZNF506 ZNF516 ZNF614 ZNF623 ZNF667 ZNF669 ZNF696 ZNF7 ZNF750 ZNF75D ZNF783 ZNF821 ZNF84 ZPR1 ZSCAN12 ZSCAN16 ZW10 ZWINT ZXDC ZZZ3
